Paper: PMC4596860 (part 1 of 2)
Source: Rummagene, which extracts columns of genes from supplementary tables. Genes are given as human symbols even where the study used another organism, and not in the table's order.

Column: pone.0139549.s010.xlsx-Sheet1-S9_Table_Verification_of_gene_expression_in_abdominal_fat_of_FL_and_LL_cockerels_by_qRT-PCR_analysis
Caption: their standard errors (SEM) for all genes in the qRT-PCR analysis is provided in **S9 Table**  Verification of gene expression from RNA-Seq of abdominal fat in FL and LL cockerels by qRT-PCR analysis.This Excel file contains a worksheet that lists the genes used for qRT-PCR verification of differential gene expression, the average expression level ±SEM, and the significance level between four FL and 4 LL cockerels (see Table 5 for FL and LL means ±SEM).(XLSX)  Click here for additional data file
Genes (46): AGTR1, AGTR2, ALB, AR, BMP15, CNR1, CYP24A1, DAGLA, DHCR24, DPP4, EDN1, EDN2, ENG, EP300, FAAH, FADS2, FASN, FGFR2, FGFR3, GCG, GCGR, GLP1R, GRM8, HIF1A, HK2, HSD17B7, IGF1R, IGFBP2, IGFBP7, IRS2, LPIN1, MC5R, ME1, NCOA3, NPY, NPY2R, PCK1, PGR, PGRMC1, POSTN, RXRG, SCD, SERPING1, SSTR2, TTR, WNT4

Column: pone.0139549.s004.xlsx-Highest_Expressed_HE_Genes-Unnamed_1
Caption: from RNA-Seq analysis of abdominal fat in FL and LL chickens at 7 wk (**S3 Table**)  Highest expressed (HE) genes in abdominal fat of FL and LL chickens at 7 wk.The table contains a list of the top 5% of highly-expressed genes found in adipose tissue. Information provided for each gene includes feature ID, gene symbol, Entrez Gene name, fold change and average reads (i.e., number reads averaged across FL and LL chickens for each gene). No fold-difference or statistical cutoff was applied to the Highest Expressed (HE) Gene list (Worksheet 1). Two additional worksheets provide a list of HE genes with a < ±1.2-fold difference in FL/LL expression ratio [164 HE genes in FL (>1.2-fold difference; Worksheet 2) and 155 HE genes in LL (< -1.2-fold difference; Worksheet 3).(XLSX)  Click here for additional data file
Genes (808): ABCA1, ABCA3, ABCD2, ABCG2, ABHD12B, ABHD5, ABI1, ABL1, ACACA, ACACB, ACAD9, ACADL, ACBD5, ACLY, ACOX1, ACSL1, ACSS2, ACTA1, ACTA2, ACTG2, ACTL8, ACTN1, ACTR1A, ACTR3, ADAM10, ADAM17, ADAMTS15, ADAMTS2, ADAMTS9, ADD1, ADD3, ADGRL4, ADIPOQ, ADIPOR2, AK2, AKAP12, AKR1B10, AKT1, ALDH1A3, ALDH2, ALDH3A2, ALDH9A1, ALDOB, ANG, ANK3, ANO5, ANP32E, ANXA1, ANXA11, ANXA2, ANXA5, ANXA6, ANXA7, AP1G1, AP2A2, AP2B1, AP2M1, AP3D1, APLP2, APMAP, AQP3, ARAP3, ARCN1, ARF1, ARF5, ARHGAP17, ARHGAP21, ARHGAP31, ARHGDIA, ARHGEF11, ARHGEF12, ARHGEF6, ARL6IP5, ARNT, ARPC2, ARPC5, ASAH1, ASH1L, ATIC, ATP1A1, ATP1B3, ATP2A2, ATP2B4, ATP2C1, ATP5F1A, ATP5F1B, ATP6V0A1, ATP6V0E1, ATP8A1, ATRN, AZIN1, B2M, B4GALT2, BAZ1B, BIRC2, BIRC6, BLTP1, BMPER, BMPR2, BNIP3L, BRD4, BSG, BTF3L4, BTG1, BZW1, C6orf62, C7, CALD1, CALM1, CAND1, CANX, CAP1, CAPN1, CAPN2, CAPRIN1, CAST, CAT, CAV1, CAV2, CAVIN1, CBL, CBX3, CCDC80, CCN1, CCNG1, CCNI, CD151, CD34, CD36, CD47, CD74, CD81, CD82, CD99, CD99L2, CDC42, CDC42BPA, CDC42BPB, CDC50A, CDH13, CDH5, CDS2, CFH, CHAD, CHD4, CHEK1, CHP1, CHRDL1, CIDEA, CIRBP, CKB, CLEC3B, CLINT1, CLPX, CLTC, CLU, CMIP, CNBP, CNN3, CNOT1, CNTN1, COBL, COBLL1, COL12A1, COL18A1, COL1A2, COL20A1, COL28A1, COL3A1, COL4A1, COL4A2, COL5A1, COL5A2, COL6A1, COL6A2, COL6A3, COMP, COPA, COPB1, COPB2, COPG1, CORO1C, COTL1, CPAMD8, CPD, CREBBP, CREG1, CRIP2, CRY2, CSDE1, CSF1R, CSNK1A1, CSPG4, CSRP1, CST3, CTBP1, CTNNA1, CTNNB1, CTNND1, CTSA, CTSB, CTSD, CTSS, CTSZ, CYB5A, CYB5R3, CYFIP1, DAP, DBI, DBNDD2, DCN, DDB1, DDOST, DDT, DDX17, DDX3X, DDX5, DEGS1, DGAT2, DGKZ, DHRS7, DIAPH1, DLC1, DNAAF9, DNAJA1, DNAJC3, DOCK1, DOCK4, DOCK9, DPAGT1, DPYSL2, DPYSL3, DST, DSTN, DUSP1, DUSP10, DUSP3, DYNC1H1, EEF1A1, EEF1B2, EEF1D, EEF2, EFEMP1, EGFR, EGR1, EHBP1, EHD3, EIF1, EIF2S3, EIF3A, EIF3B, EIF3D, EIF3E, EIF3F, EIF3L, EIF4A2, EIF4G1, EIF4G2, EIF5, EIF5B, ELN, ELOVL1, EMC1, EMILIN2, ENG, ENO1, ENTPD1, EP300, EPAS1, EPB41L1, EPN2, EPRS1, EPS15, EXTL3, F13A1, FABP3, FABP4, FABP5, FADS2, FAM120A, FAM177A1, FAM20C, FAM89A, FASN, FAT1, FBLN2, FBN1, FERMT2, FKBP4, FKBP9, FLII, FLNB, FNBP1, FNDC1, FNDC3B, FSTL1, FZD4, FZD9, G0S2, GALNT1, GALNT17, GAPDH, GAS6, GATD3, GBF1, GCN1, GDI2, GFPT1, GHR, GNAI1, GNAI2, GNAI3, GNB1, GNPTAB, GNS, GOLIM4, GOLM2, GPC1, GPC4, GPD1, GPI, GPX3, GRIK1, GSN, GSTT1, H3-5, HADHB, HBE1, HDAC7, HDLBP, HEATR5A, HEBP1, HECTD1, HERC1, HERC2, HIF1A, HIPK1, HIPK2, HK2, HLA-A, HM13, HMGB1, HMGN2, HNRNPA2B1, HNRNPA3, HNRNPH1, HNRNPH3, HNRNPK, HNRNPU, HOPX, HSD17B4, HSD17B7, HSP90AA1, HSP90B1, HSPA2, HSPA5, HSPA8, HSPA9, HSPD1, HSPG2, HTRA1, IDH1, IFNGR2, IFRD1, IGF2R, IGFBP2, IGFBP7, IGL, IGSF3, IL6ST, ILK, INTS13, IPO5, IPO7, IQGAP1, ITGA1, ITGA11, ITGAV, ITGB1, ITGB2, ITGB5, ITIH5, ITM2A, ITM2B, ITPR1, JAK1, JCAD, JUN, KARS1, KCTD2, KDELR2, KDR, KIF1B, KIF5B, KLF2, KLF6, KMT2C, KMT2E, KPNA4, KPNB1, KTN1, LAMA4, LAMA5, LAMB1, LAMB2, LAMC1, LAMP1, LAPTM4A, LAPTM5, LCLAT1, LCP1, LEPROT, LGALS1, LGMN, LIMCH1, LOXL2, LPL, LTA4H, LUM, LY6E, LY75, M6PR, MACF1, MAP1LC3B, MAP4K4, MAPK1, MAPK6, MAPRE1, MAPRE2, MATR3, MBNL1, MBTPS1, MED13L, MFGE8, MGAT3, MGP, MIA3, MMD, MMP2, MPC1, MPRIP, MRC2, MRPL17, MTFR1, MTPN, MXRA5, MXRA8, MYCBP2, MYH1, MYH10, MYH11, MYL12A, MYL9, MYO1B, MYO1D, NAA50, NADK, NAP1L1, NCKAP1, NCOA4, NDRG1, NDUFS1, NFASC, NFE2L1, NFKBIA, NIBAN2, NID1, NID2, NIPA1, NLGN3, NMNAT1, NMRK2, NONO, NOTCH1, NOTCH2, NPEPPS, NPM1, NR1H3, NUCLEOLIN, OGDH, OGN, OGT, OLFML2B, OPTN, P4HB, PABPC1, PACSIN2, PAFAH1B1, PAFAH1B2, PALD1, PALLD, PALM2AKAP2, PCDH18, PDCD6IP, PDGFRB, PDIA3, PDIA4, PDIA6, PECAM1, PFN2, PGAM1, PGK1, PGRMC1, PHKA1, PHTF2, PI16, PIEZO1, PIK3R2, PINK1, PKD1, PKM, PLBD2, PLCD1, PLEKHB2, PLIN1, PLIN2, PLOD2, PLPP3, PLS3, PLXNA1, PLXNB2, PLXND1, PNPLA2, PNPLA3, PNRC1, PNRC2, PODNL1, POGLUT3, PON2, POR, POSTN, PPARG, PPFIBP1, PPIB, PPL, PPP1CB, PPP1CC, PPP3R1, PPT1, PRDX6, PRELP, PRKAR1A, PROS1, PRPF6, PRPF8, PRRC2C, PRX, PRXL2A, PSAP, PSMD1, PSMD2, PSME3, PTBP1, PTEN, PTGR1, PTK2, PTK7, PTP4A1, PTPRA, PTPRB, PTPRG, PUM1, PXDN, PXN, R3HCC1, RAB11A, RAB11B, RAB14, RAB1A, RAB2A, RAB7A, RABEP1, RABGAP1, RAC1, RACK1, RALBP1, RAMP2, RAP1B, RARRES1, RASSF3, RBBP4, RBM5, REPS2, RET, RETSAT, RFTN1, RGL1, RGS5, RHOA, RHOB, RIC8A, RIN2, RNF10, RNF20, RPL15, RPL19, RPL21, RPL22, RPL23, RPL24, RPL27, RPL3, RPL37A, RPL4, RPL5, RPL6, RPL7, RPL7A, RPL8, RPLP0, RPLP1, RPLP2, RPN1, RPN2, RPS10, RPS12, RPS13, RPS2, RPS20, RPS23, RPS24, RPS27A, RPS29, RPS3A, RPS4X, RPS6, RPS8, RPSA, S100A11, SBDS, SBF1, SBNO1, SCARA5, SCCPDH, SCD, SCPEP1, SDC2, SDCBP, SDF4, SDHA, SEC16A, SEC23A, SEC24C, SEC31A, SEC31B, SELENBP1, SELENOP, SEMA6D, SEPTIN7, SERINC1, SERINC3, SERPINF1, SERPINH1, SESN1, SET, SETD2, SF3A1, SF3B1, SF3B3, SGCB, SGK1, SGTB, SH3BGRL, SH3BGRL3, SH3GLB2, SH3KBP1, SHISA5, SIK1, SLC12A4, SLC16A1, SLC1A6, SLC25A3, SLC25A6, SLC38A10, SLC38A2, SLC39A13, SLC39A9, SLC40A1, SLC43A2, SLC8B1, SLC9A1, SLIT3, SMARCA2, SMARCD2, SMO, SNTB1, SNX12, SNX17, SOD1, SOD3, SORBS1, SPARC, SPECC1L, SPEN, SPG7, SPON1, SPON2, SPPL2A, SPTAN1, SPTBN1, SREBF2, SRGAP3, SRPRA, SRSF5, SRSF6, SSTR2, ST13, STAB1, STARD13, STARD8, STAT1, STAT3, STAT5B, STAU1, STK10, STT3B, SULF2, SUPT6H, SURF4, SVEP1, SVIL, SYNE2, TACC1, TAPBP, TAX1BP1, TBC1D4, TCF4, TEX2, TFPI2, TGFBI, TGFBR2, TGFBR3, TGOLN2, THBS1, THRAP3, THY1, TIE1, TJP1, TLCD1, TLCD3A, TLN1, TM9SF2, TM9SF3, TMBIM1, TMCC2, TMED10, TMED2, TMED5, TMEM119, TMEM131, TMEM59, TMEM63C, TMTC1, TNFAIP2, TNFRSF1A, TNRC18, TNS1, TNXB, TOP2B, TPI1, TPM3, TPR, TPRG1L, TRIP12, TSPAN3, TSPAN7, TUBB4B, TXNDC5, UBB, UBE2D3, UBR4, UBR5, UGP2, ULK2, UPF1, UQCRC1, USO1, USP7, USP9X, UTRN, VCL, VCP, VDAC2, VIM, VLDLR, VWF, WBP2, WDFY3, WDR1, WDR82, WFDC1, WIPF1, WLS, WNK1, WSB1, XPO1, XPR1, YBX1, YIPF3, YME1L1, YWHAB, YWHAE, YWHAQ, YWHAZ, ZEB2, ZNF207, ZNF706, ZYX

Column: pone.0139549.s004.xlsx-164_DE_Genes_FL_HE_1_2X-Unnamed_1
Genes (143): ABCD2, ABHD12B, ABHD5, ACBD5, ACOX1, ACTA1, ADAMTS15, ADAMTS2, ADAMTS9, AK2, ALDH2, ANG, ANXA1, ANXA2, ANXA5, ARL6IP5, ASAH1, ATP8A1, B2M, BMPER, CALM1, CAP1, CAPN2, CAV2, CCNG1, CD99L2, CDC42BPA, CDS2, CIDEA, COBL, COTL1, CYB5A, DBNDD2, DHRS7, DNAJA1, DOCK4, DUSP10, DUSP3, EEF1D, EGR1, EXTL3, FABP3, FABP5, FADS2, FAM177A1, FAM89A, FASN, G0S2, GALNT17, GAPDH, GNAI1, GPC4, GPD1, GPI, GRIK1, GSTT1, HIPK2, HK2, HOPX, HSD17B7, HSP90AA1, HSPA2, HSPA5, HSPA8, HSPD1, IFRD1, IGFBP2, IGL, IPO7, KARS1, KPNA4, LGMN, MAP1LC3B, MMD, MPC1, MYH1, NAP1L1, NFASC, NFE2L1, NIPA1, NMRK2, PACSIN2, PGAM1, PGK1, PGRMC1, PHKA1, PHTF2, PINK1, PKM, PLIN1, PNPLA2, PON2, PPP1CC, PPT1, PRDX6, PROS1, PSAP, PTGR1, PTPRB, RAB1A, RABEP1, RARRES1, RETSAT, RPL3, RPLP1, RPS29, RPS8, S100A11, SBDS, SCD, SEC31B, SERINC1, SESN1, SGTB, SH3BGRL, SLC16A1, SLC1A6, SLC40A1, SLC8B1, SOD1, SOD3, SSTR2, ST13, STAU1, TEX2, TFPI2, TGOLN2, TLCD1, TLCD3A, TMEM119, TMEM63C, TPI1, TPRG1L, UGP2, ULK2, UQCRC1, VDAC2, VIM, WBP2, WFDC1, WLS, YIPF3, ZYX

Column: pone.0139549.s004.xlsx-155_DE_genes_LL_HE_-1_2X-Unnamed_1
Genes (141): ABCA1, ABL1, ADD3, ADIPOQ, AKAP12, ALDH1A3, ALDH3A2, AP2B1, APMAP, AQP3, ARHGAP21, ARHGEF12, ASH1L, ATIC, ATRN, BIRC6, C7, CALD1, CD81, CDC50A, CDH13, CHAD, CHRDL1, CLPX, CNOT1, COL18A1, COL20A1, COL28A1, COL3A1, COL4A1, COL4A2, COL5A1, COL5A2, COL6A3, COMP, CPAMD8, CREG1, CST3, DDX3X, DIAPH1, DLC1, DNAJC3, DPYSL3, DST, EFEMP1, ELN, EMILIN2, ENG, ENTPD1, EP300, FAT1, FBLN2, FBN1, FNBP1, FNDC1, FSTL1, GNS, GPC1, GPX3, HDAC7, HERC2, HIF1A, HLA-A, HNRNPU, HSPG2, IGFBP7, IGSF3, IL6ST, IQGAP1, ITGA11, ITGAV, KMT2C, KMT2E, LAMA4, LAMA5, LAMB1, LAMC1, LY75, MBTPS1, MED13L, MGAT3, MMP2, MRC2, MXRA5, MXRA8, MYH10, NID2, NMNAT1, NOTCH1, NOTCH2, OGN, PALLD, PALM2AKAP2, PDGFRB, PIK3R2, PKD1, PLPP3, PLXND1, PNRC1, PODNL1, POGLUT3, POSTN, PPL, PRRC2C, PRX, PTK7, PTPRD, PXDN, REPS2, RET, RGL1, RGS5, RPL24, RPS20, RPS24, SF3B1, SHISA5, SIK1, SLC38A2, SLC9A1, SMARCD2, SPEN, SPON1, SPON2, STAB1, STARD8, STAT1, SULF2, SVEP1, SYNE2, TGFBR2, TGFBR3, THRAP3, THY1, TLN1, TMTC1, TNRC18, TNXB, UBR5, XPO1, ZEB2

Column: pone.0139549.s002.xlsx-S1_Table-S1_Table_Information_on_design_of_primers_used_for_qRT-PCR_analysis_of_adipose_gene_expression
Caption: forward and reverse primer sequences, GenBank accession number and amplicon size, are provided in **S1 Table**  Information on design of primers used for qRT-PCR analysis.For each primer used for qRT-PCR analysis, gene symbol, gene name, forward and reverse primer sequences, GenBank accession, and amplicon size (bp) are provided. Primers were designed from indicated NCBI GenBank accessions using Primer Express 2.1 software (Applied Biosystems, Inc.).(XLSX)  Click here for additional data file
Genes (46): AGTR1, AGTR2, ALB, AR, BMP15, CNR1, CYP24A1, DHCR24, EDN1, EDN2, ENG, EP300, FAAH, FADS2, FASN, FGFR2, FGFR3, GCG, GCGR, GLP1R, GREM1, GRM8, HIF1A, HK2, HSD17B7, IGF1R, IRS2, JMJD1C, LPIN1, MC5R, ME1, NCOA3, NPY, NPY2R, PANK1, PCK1, PGR, PGRMC1, POSTN, RPL14, RXRG, SCD, SERPING1, SSTR2, TTR, WNT4

Column: pone.0139549.s007.xlsx-Adipogenesis_pathway-S7_Table_Top_Canonical_Pathways_highly_populated_by_DE_genes_from_abdominal_fat_of_FL_and_LL_cockerels_at_7_wk
Caption: present results are included within the article and in supporting information files (S2 and S4–**S6**)  Top canonical pathways highly populated by DE genes from RNA-Seq analysis of abdominal fat in FL and LL cockerels at 7 wk.This Excel file contains five worksheets that list DE genes that populate the five top canonical pathways identified by IPA analysis (see Table 3). The top five canonical pathways from IPA analysis are: “Adipogenesis Pathway, Glucorticoid Receptor Signaling, Axonal Guidance Signaling, Hepatic Fibrosis, and RAR Activation”. Each worksheet lists the following information: gene symbol, Entrez gene name, fold-change (FL/LL), cellular location, and type of molecule.(XLSX)  Click here for additional data file
Genes (23): BMP7, CEBPA, EBF1, FGFR2, FGFR3, FGFRL1, FZD6, HDAC11, HDAC4, HIF1A, KLF5, LPIN1, MNAT1, NOCT, NR1D2, NR2F2, PER2, PLIN1, RUNX1T1, SIN3A, SMAD5, TBL1XR1, ZNF423

Column: pone.0139549.s007.xlsx-Glucorticoid_Receptor_Signaling-S6_Table_Top_Canonical_Pathways_highly_populated_by_DE_genes_from_abdominal_fat_of_FL_and_LL_cockerels_at_7_wk
Genes (36): ANXA1, AR, ARID2, BCL2, CEBPA, EP300, HRAS, HSP90AA1, HSPA2, HSPA8, JAK2, MAP3K1, MAPK12, MAPK8, MNAT1, NCOA2, NCOA3, NFAT5, NFATC2, NFATC3, NR3C2, NRIP1, PBX1, PGR, PIK3R2, PLAU, POLR2H, POU2F1, PPP3CB, SMARCB1, SMARCD3, TAF13, TGFB2, TGFBR2, TRA, TRAF6

Column: pone.0139549.s007.xlsx-Axonal_Guidance_Signaling-S7_Table_Top_Canonical_Pathways_highly_populated_by_DE_genes_from_abdominal_fat_of_FL_and_LL_cockerels_at_7_wk
Genes (49): ABL1, ABLIM3, ADAM12, ADAM19, ADAM23, ADAM28, ADAMTS2, ADAMTS6, ADAMTS7, ARHGEF12, ARHGEF7, ARPC3, BMP7, CXCR4, EPHA3, EPHB1, EPHB2, EPHB3, FZD6, GLI3, HRAS, ITSN1, KIF7, LIMK2, NFAT5, NFATC2, NFATC3, NGEF, NRP2, NTN1, NTRK2, NTRK3, PAK1, PAPPA, PDGFC, PIK3R2, PLCL2, PPP3CB, PRKAR1B, PRKD1, PRKD3, RAC3, SEMA3A, SEMA3C, SEMA3G, TUBB1, VEGFD, WNT2, WNT4

Column: pone.0139549.s007.xlsx-Hepatic_Fibrosis-S7_Table_Top_Canonical_Pathways_highly_populated_by_DE_genes_from_abdominal_fat_of_FL_and_LL_cockerels_at_7_wk
Genes (27): AGTR1, BCL2, COL15A1, COL20A1, COL27A1, COL28A1, COL3A1, COL4A1, COL4A2, COL6A3, EDNRB, FGFR2, FN1, IFNGR1, IGF1R, IL1R1, IL1RAPL2, MYH10, PDGFC, PDGFRA, PDGFRB, SMAD7, TGFB2, TGFBR2, TNFRSF1B, TNFSF10, VEGFD

Column: pone.0139549.s007.xlsx-RAR_Activation-S7_Table_Top_Canonical_Pathways_highly_populated_by_DE_genes_from_abdominal_fat_of_FL_and_LL_cockerels_at_7_wk; pone.0139549.s008.xlsx-RAR_Activation-S8_Table_Top_five_tox_functions_identified_by_IPA_of_DE_genes_from_RNAseq_of_abdominal_fat_in_FL_and_LL_cockerels_at_7_wk
Genes (26): ADCY3, ALDH1A1, ALDH1A2, ALDH1A3, ARID2, EP300, JAK2, MAP3K1, MAPK12, MAPK8, MNAT1, NR2F2, NRIP1, NSD1, NT5C1B, PIK3R2, PRKAR1B, PRKD1, PRKD3, RARB, RXRG, SMAD5, SMAD7, SMARCB1, SMARCD3, TGFB2

Column: pone.0139549.s008.xlsx-Cardiac_Hypertrophy-S7_Table_Top_five_tox_functions_identified_by_IPA_of_DE_genes_from_RNAseq_of_abdominal_fat_in_FL_and_LL_cockerels_at_7_wk
Caption: assigned by IPA to the “Top Canonical Pathways” (S6 Table) and “Top Tox Lists” (**S7 Table**)  Top toxicology (tox) functions identified by IPA analysis of DE genes in abdominal fat of FL and LL cockerels at 7 wk.This Excel file contains five worksheets of DE genes that populate the five toxicology functions identified by IPA analysis (see Table 2). The top five toxicology functions from IPA analysis are: “Cardiac Hypertrophy, RAR Activation, Liver Proliferation, Oxidative Stress, and TGF-β Signaling”. Each worksheet lists the following information: gene symbol, Entrez gene name, fold-change (FL/LL), cellular location and type of molecule.(XLSX)  Click here for additional data file
Genes (48): ABCA1, AGTR1, AGTR2, AKAP13, ANGPT1, BCL2, CA2, CREM, DACT1, DMD, DNAJC3, DUSP5, DYRK1A, EEF1D, EP300, FABP3, FN1, GLA, GPX3, HDAC4, HIF1A, HRAS, HSPB8, IL6ST, KCNQ1, KLF5, MAPK8, MYH10, NFATC2, NFATC3, NR3C2, PARK7, PBX1, PDE5A, PDGFC, PHC1, PLAU, PNPLA2, POSTN, PPP3CB, RGS5, SEMA3A, SLC8A1, SMAD7, TLN1, TRPC1, TXN, VAV2

Column: pone.0139549.s008.xlsx-Liver_Proliferation-S8_Table_Top_five_tox_functions_identified_by_IPA_of_DE_genes_from_RNAseq_of_abdominal_fat_in_FL_and_LL_cockerels_at_7_wk
Genes (28): ABCB4, ADA, AGTR1, BCL2, BMP7, CEBPA, CNR1, CXCR4, EDNRB, FGF18, FGFR2, FST, HRAS, IFNGR1, IGF1R, IL6ST, ITGAV, LTB4R, MAPK8, MDK, NFATC3, PROS1, PTN, SMAD7, SMARCB1, TGFBR2, TNFRSF1B, XDH

Column: pone.0139549.s008.xlsx-Oxidative_Stress-S8_Table_Top_five_tox_functions_identified_by_IPA_of_DE_genes_from_RNAseq_of_abdominal_fat_in_FL_and_LL_cockerels_at_7_wk
Genes (11): GCLM, GGT1, GPX3, ME1, MGST1, NFE2L1, PRDX1, PRDX4, PRDX6, SOD1, XDH

Column: pone.0139549.s008.xlsx-TGF-B_Signaling-S8_Table_Top_five_tox_functions_identified_by_IPA_of_DE_genes_from_RNAseq_of_abdominal_fat_in_FL_and_LL_cockerels_at_7_wk
Genes (14): BCL2, BMP7, EP300, HRAS, MAPK12, MAPK8, PMEPA1, SMAD5, SMAD7, TGFB2, TGFBR2, TGIF1, TRAF6, ZNF423

Column: pone.0139549.s005.xlsx-Differentially_Expressed_Genes-S4_Table_Differentially_Expressed_DE_Genes_Indentified_by_RNA-Seq_analysis_of_Abdominal_Fat_in_FL_and_LL_Chickens_at_7_wk
Caption: present results are included within the article and in supporting information files (S2 and **S4**)  Differentially expressed (DE) genes in abdominal fat between FL and LL chickens at 7 wk.This table provides the feature ID, gene symbol, gene description, FL normalized means, LL normalized means, Fold-change (±1.2-fold difference), FDR corrected p-value (P≤ 0.05), chromosome, strand, Start Position, End Position, UniProt Accession (UniProAC) and Protein Family (Pfam) Description for the differentially-expressed (DE) genes from the RNA-Seq analysis.(XLSX)  Click here for additional data file
Genes (930): A2M, A4GALT, ABAT, ABCA1, ABCA12, ABCA2, ABCA8, ABCC10, ABCC3, ABCC9, ABHD12B, ABHD2, ABHD3, ABI3BP, ACOT13, ACOX2, ACP6, ADAM19, ADAM22, ADAMTS14, ADAMTS15, ADAMTS19, ADAMTS2, ADAMTS6, ADAMTS7, ADAMTSL3, ADGB, ADGRA1, ADGRD1, ADGRG2, ADGRL2, ADGRL3, ADHFE1, ADSS1, ADTRP, AFG1L, AGBL2, AGO2, AGPAT5, AGTR2, AGXT2, AHSG, AIF1L, AIFM2, AIMP2, AK2, AK4, AKAP13, AKR1D1, ALDH2, ALDH3B1, ALOX5, ALPK1, AMPD3, ANGPTL2, ANKDD1B, ANKRD17, ANKRD29, ANKRD42, ANKRD50, ANKRD55, ANKS3, ANTXR1, ANTXR2, AP3B2, AP4E1, AQP11, ARHGAP10, ARHGAP6, ARHGEF10, ARHGEF12, ARHGEF19, ARHGEF39, ARHGEF7, ARID1B, ARID2, ARIH2, ARL16, ARL4C, ARMC9, ARSJ, ASB5, ASH1L, ASPM, ASXL1, ATP10B, ATP11A, ATP6V1C2, ATP8A1, ATP8B1, ATRNL1, ATXN7, AUP1, B4GALT4, BACH2, BBOX1, BBS7, BCL9L, BCLAF1, BCR, BEND7, BHMT, BICC1, BICRAL, BNC2, BNIP3, BOC, BPI, BPTF, BRD1, BRD3, BRWD1, BRWD3, BST1, BTBD6, BYSL, C1QTNF12, C1QTNF7, C5, C7, CA13, CA4, CACHD1, CACYBP, CAMK1G, CAMKK1, CAMSAP2, CAMTA1, CAPN10, CAPN5, CAPSL, CBLB, CBX7, CBY1, CCBE1, CCDC170, CCDC171, CCDC186, CCDC191, CCDC78, CCDC85C, CCN6, CCNL1, CD2, CD55, CD59, CD69, CDC42BPA, CDCP1, CDHR3, CDK19, CDK5RAP1, CDK7, CDKL5, CEP170B, CEP290, CEP85L, CFAP251, CFAP52, CFAP69, CFAP91, CGN, CGNL1, CHAD, CHD9, CHDH, CHGA, CHID1, CHST11, CHSY1, CILK1, CILP, CLDN18, CLDN2, CLDN3, CLIC3, CLSTN2, CNOT6, CNST, COL21A1, COL27A1, COL28A1, COL4A2, COL5A2, COLGALT2, COMP, COPS9, COQ10B, COQ7, CORO2B, COX7A2L, CPAMD8, CPEB2, CPQ, CRACDL, CRAMP1, CRB2, CREB5, CRHBP, CRISPLD2, CSGALNACT2, CTBS, CTDP1, CTIF, CTNND2, CWF19L2, CWH43, CYP1B1, CYP46A1, CYTL1, CYYR1, DAGLA, DBNDD2, DCHS1, DCLK1, DCPS, DDRGK1, DECR1, DENND2B, DENND3, DENND4C, DGCR8, DGKH, DHRSX, DIAPH3, DIPK2B, DISP1, DNAH7, DNAH9, DNAI1, DNAI2, DNAJC15, DNER, DOCK3, DOCK4, DOK5, DPP7, DPYS, DRC1, DRP2, DSC2, DSEL, DSG2, DSP, DST, DTNA, DUSP14, DUSP16, DUSP3, DUSP5, DYDC1, DZANK1, EBF3, EDN1, EDN2, EEF1D, EEF2K, EEIG1, EEPD1, EFCAB7, EFCC1, EFEMP1, EGFLAM, ELK4, ELMOD1, EMILIN2, EML4, EMSY, ENC1, ENG, ENKUR, ENOX1, ENPP6, ENTPD1, EP300, EP400, EPB41L2, EPB41L5, EPC2, EPHB1, EPHX1, EPS8, ERLIN2, ERO1A, EVA1B, EVPL, EXD2, EXOG, F2R, FAAH, FAM107B, FAM124B, FAM131B, FAM13A, FAM13C, FAM161B, FAM20A, FAM89A, FAP, FAR2, FBLN2, FBLN5, FBXL3, FBXL5, FBXO2, FBXO39, FBXW4, FCHSD2, FCRLB, FGD6, FHL5, FICD, FKBP10, FKBP14, FKBP6, FKTN, FLCN, FLRT2, FMNL2, FN3KRP, FNDC1, FOXJ1, FREM1, FRMD4B, G0S2, GAB3, GABRD, GALC, GALNS, GALNT11, GALNT17, GAREM1, GBA2, GDA, GGT5, GGT7, GJC2, GLA, GLB1L, GLT8D2, GMDS, GNB5, GNL2, GPC3, GPC4, GPD1, GPR132, GPR146, GPR50, GPRC5A, GPRC5B, GPSM1, GPX3, GRAMD1C, GRAMD2B, GRIK1, GRIK4, GRIN3A, GRM8, GRPEL2, GSAP, GSTCD, GSTT1, GTPBP10, GXYLT2, HACD1, HCFC2, HDAC11, HDGF, HEATR5B, HECTD4, HECW1, HELZ2, HEPH, HHIP, HIVEP2, HMBS, HMCN1, HMGCS2, HNMT, HPS4, HPSE2, HS3ST1, HSD17B7, HSPH1, HTRA3, HUNK, HYAL1, ICA1, IFIH1, IFITM5, IFT56, IGFBP7, IL13RA1, IL1RAPL2, IMPACT, INO80D, INPP4A, INTS6, INTU, IPMK, IQCE, IQCH, IQSEC1, IRS2, IRS4, ISLR, ISM1, ISOC1, ITGA11, ITGA2, ITGB4, JADE2, JAM3, JDP2, JMJD1C, KANK1, KANK4, KAT6A, KBTBD11, KCNE4, KCNJ15, KCNJ16, KCNK2, KCNMB2, KCNQ1, KCNQ3, KCTD1, KCTD5, KDF1, KDM6A, KDM7A, KIAA0753, KIF21B, KIF27, KIF7, KLF13, KLF5, KLF7, KLHL10, KLHL11, KLHL25, KMT2C, KMT2E, KRT8, KSR1, LAMA3, LAMA4, LAMA5, LAMB3, LAMTOR5, LANCL3, LCMT2, LGR4, LHFPL2, LHFPL6, LIMS2, LMLN, LNX1, LONRF2, LPIN1, LRCH2, LRMDA, LRRTM4, LRTM2, LUC7L, LZTR1, MAL, MALL, MAMDC2, MAML1, MAP3K1, MAP4K5, MAPK15, MAPK8IP1, MAST2, MATN4, MBOAT1, MBTD1, MCAT, MCC, MCTP2, MDH2, MED13L, MEGF10, MEIS1, METTL4, METTL5, MFAP5, MFSD8, MGA, MGAT4B, MGAT5, MGLL, MGST3, MIDEAS, MIGA2, MIS18BP1, MKS1, MLLT1, MLLT10, MLXIP, MMEL1, MMP17, MMP23B, MMP24, MMRN1, MMRN2, MOG, MORN5, MPZL1, MRGBP, MSLN, MSMB, MTARC2, MTMR7, MTX2, MUC16, MXRA5, MYADML2, MYCBPAP, MYO9A, NAF1, NAGPA, NAP1L1, NAV1, NAV2, NAV3, NBEAL1, NCOA3, NDUFAF5, NDUFV2, NEDD4, NEURL1B, NEXN, NFATC2, NFATC3, NHS, NHSL3, NINJ1, NKTR, NLE1, NLRC5, NME5, NMRK1, NOVA1, NPAT, NPHP4, NPM3, NPR3, NPTX2, NQO1, NRBP2, NRIP1, NSD1, NSUN5, NT5C1B, NT5DC2, NTN1, NTRK3, NUDT6, NUP210L, NXPH2, OBI1, ODAD2, OLFML1, OPCML, OSBPL10, OSBPL5, OSCP1, OTOA, P2RX2, PABPC1L, PAFAH2, PAK1, PALS1, PAMR1, PANX1, PAPLN, PAPPA, PAPPA2, PAPSS2, PARP12, PARP8, PAWR, PCF11, PCSK9, PCYOX1, PCYT2, PDE10A, PDE1C, PDE3A, PDE5A, PDE9A, PDGFRB, PDZRN4, PEAK1, PEX11A, PEX12, PFDN1, PFKFB1, PGAP4, PGM5, PHF12, PHF2, PHIP, PHKA2, PHLDB2, PIGX, PIK3R2, PIMREG, PITPNM2, PKD1, PKNOX1, PLA1A, PLCB4, PLCG2, PLD1, PLEKHA5, PLEKHA6, PLEKHF1, PLPPR5, PLXDC1, PMM1, PNLDC1, PODNL1, PPFIA4, PPP2R2C, PPP2R5D, PRDM5, PRDX3, PRDX4, PREX1, PREX2, PRICKLE1, PRKCZ, PRKD3, PROS1, PRR5L, PRRC2B, PRX, PSD2, PSD3, PSMD13, PTAR1, PTDSS2, PTGFRN, PTGS1, PTPN13, PTPN14, PTPRN2, PTPRR, PURA, PXDN, PXDNL, QPCT, RAB19, RAB32, RAB3GAP2, RAB3IP, RAD54L2, RAI14, RALGAPA2, RASL12, RASSF7, RAVER2, RBBP8, RBM20, RBPMS, REST, REV3L, RFTN2, RFX2, RGS5, RGS9, RHBDD1, RHOJ, RHPN1, RILPL2, RIPK4, RLF, RNF128, RNF149, RNF169, RNF19A, RNF6, RNFT2, RPGRIP1L, RPL22L1, RPL36, RPL9, RPS20, RPS6KA6, RPS6KL1, RRM2B, RSPH1, RSPH4A, RTKN2, RYR2, SANBR, SARM1, SASH1, SCARB1, SCUBE1, SEC24D, SEMA3G, SEMA5B, SEMA6A, SENP7, SEPHS1, SERPINB5, SERPINF2, SERPING1, SERTAD4, SESN1, SETBP1, SETD9, SETX, SFT2D2, SFXN5, SGCD, SH3BGRL2, SH3PXD2B, SHB, SHROOM1, SI, SIK2, SIN3A, SKA3, SLC12A2, SLC15A2, SLC16A2, SLC18A1, SLC1A4, SLC1A6, SLC25A21, SLC25A42, SLC25A43, SLC26A2, SLC26A9, SLC33A1, SLC35F2, SLC37A2, SLC38A1, SLC44A1, SLC45A1, SLC49A4, SLC4A11, SLC5A9, SLC7A10, SLC7A7, SLC8B1, SLCO1B3, SLCO2A1, SLCO2B1, SLITRK1, SLITRK4, SMARCD3, SMG6, SMOC1, SMOC2, SMYD2, SNRK, SNX11, SNX16, SOAT1, SORCS2, SOST, SP4, SPAG6, SPART, SPATA20, SPC25, SPEN, SPHKAP, SPOCK3, SPON2, SPSB1, SPTBN5, SQOR, SRM, SRPX, SSBP2, SSH1, SSNA1, SSR3, ST14, STAB1, STAC, STEAP2, STEAP4, STIM2, STK36, STK39, STOM, STON2, STX12, STXBP4, SUCNR1, SULT4A1, SUMF2, SUSD6, SVEP1, SVOPL, SYNDIG1L, SYNJ2, SYT11, SYTL2, SYTL4, TADA1, TANC1, TANGO6, TBC1D12, TBC1D19, TBC1D32, TBC1D5, TBC1D8, TBX4, TDP2, TEKT1, TEX14, TFCP2L1, THSD1, THSD4, TIAM2, TIMM23, TLCD1, TLCD2, TLCD3A, TM4SF19, TMBIM4, TMC3, TMEFF2, TMEM132E, TMEM140, TMEM14C, TMEM237, TMEM254, TMEM268, TMEM47, TMEM63C, TMEM64, TMEM74, TMPRSS9, TMTC4, TNFRSF21, TNRC6C, TNS3, TOMM22, TOMM5, TPBG, TPPP, TPRKB, TPRN, TPST1, TRA, TRAF3IP2, TRAF6, TRIM2, TSHZ1, TSHZ2, TSPAN1, TSPAN4, TSPO, TTBK2, TTC21B, TTC28, TTC39A, TTLL13, TULP4, TUT4, TXNDC11, TXNL1, UBAP1, UBASH3A, UBXN10, UBXN7, UCK1, UGT1A9, ULK2, UNC119, UPK1B, UPK3B, UPP2, USF3, USP14, UST, UTS2R, VAMP2, VCAN, VILL, VIT, VPS13B, VPS13C, VRK2, VSTM4, VWA1, WBP2, WDR19, WIF1, WIPF3, WNK4, WSB2, WWC1, WWC2, XKRX, ZBTB40, ZBTB41, ZBTB44, ZC3H6, ZC3H7A, ZC3H7B, ZCCHC2, ZDHHC1, ZDHHC12, ZHX2, ZMIZ1, ZMYND11, ZMYND8, ZNF185, ZNF292, ZNF395, ZNF488, ZNF507, ZNF516, ZNF521, ZNF618, ZNF692, ZNF821, ZNF827
